Paper: PMC10091377 (part 2 of 2)
Gene lists read by software from the paper's tables and supplementary files (Rummagene). Names were converted to human gene symbols, whatever the organism studied; row order is not kept.

Column: IID3-11-e836-s008.xlsx-MvsV_p0_05_FC1_5-Gene_Identifier
Caption: number of the DEGs obtained during the class comparison analyses are shown in Table **5**  Support5 File  Click here for additional data file
Genes (1525): ZZZ3, FUBP1, HADH, ZNF559, MBLAC2, MGA, GTF2H3, MTPAP, ALDH6A1, ARID5B, TRAF3, PAPOLG, KCTD18, TUT7, ZC3H14, AQP3, MAPK6, MICAL2, GPR183, RUNDC3A, FAM76B, ORC2, PEX3, PABPC1L, MLLT3, NEMF, RBAK, WDR75, IFIT2, TRIM52, ACSL1, HAL, IMPDH2, CHMP7, OTUD1, SBK1, SCML1, PPP1R3B, SIRPB1, TLR5, ETNK1, BMX, KLF11, GIMAP1, NUCLEOLIN, PLEKHA1, ZDHHC3, CPT1A, SLC38A5, CACYBP, PDE7A, MAPK1IP1L, DENND4C, HLA-DQB1, KAT6B, ZNF22, ISCA1, ANKRD40, SLC48A1, AGL, RNF10, SYPL1, ARHGAP35, INSIG1, UTY, PDCD7, EVL, ATL2, CYBRD1, ADO, RFC4, SIGLEC5, UBA6, RAPGEF6, HLX, ESCO1, PMS1, MSI2, SRSF3, PAXIP1, CLEC2D, PGLYRP1, ZBTB38, NAP1L1, GYPA, MAGT1, DCP1B, ATP11C, ADD3, ZNF468, IMPA1, ALDH18A1, RBM26, TRIM13, SUN1, MOAP1, UBA2, HSPA4, TENT4B, IPO5, ABCD3, AGK, LILRA5, PFKFB2, BABAM1, UMAD1, CD74, RNFT1, NSUN7, HSPH1, TRERF1, NMT2, PRKCQ, LNPEP, YY1, CREB1, ATXN1L, CEP85L, PPP2R5E, ZCCHC8, TGIF2, UBE2E2, LDLR, TNIK, MANSC1, FXR1, TRA2B, ELP2, TRMT61B, RIOX2, PAQR8, TIAM1, CSE1L, PACC1, NEK4, TPP2, NAA16, ADGRE2, LDHB, RSPRY1, MYBL1, RPL22, RBM18, FYN, ZNF14, PPP2R5C, CD6, NELL2, DGAT2, PTEN, SFPQ, PPM1F, SLC66A2, TSPYL4, HOPX, ANAPC5, MEN1, BNIP3, S1PR1, GABPB2, RNF125, PTMA, INPP4B, SACS, RRP1B, PDE3B, TLR6, KCNA3, DENND2D, PITRM1, RIOK1, GATA3, BBS2, ATP2A2, GNPTAB, ZNF451, VAV2, ALG2, SMC1A, SP4, UBTD2, NQO2, ANKH, TNRC6A, BACH2, CYB561, UTP3, ZFAND1, ZNF260, SLC7A6, PNMA1, STAMBPL1, PSMC2, AMIGO2, LEPROTL1, CPSF6, IFT80, TMEM135, MCEMP1, NEDD1, ISOC1, PPP3CC, FCMR, JKAMP, LRBA, DDX60, OTUD4, CHAMP1, FNIP2, FLT3LG, CDC23, NUP205, MTX3, GPRIN3, TTYH2, AQR, EIF3A, ZNF664, TLR2, NEMP1, TMEM243, TMEM168, NR2C1, FKBP1B, GCC2, LINS1, MAPK9, PTPN22, SGMS1, HNRNPA0, ZFP62, RASA3, UTP25, MS4A1, ZNHIT6, MANEA, JMY, ZAP70, KLHDC8A, FKBP5, WDR47, GLUL, KLHL28, SAP30, IFIT1, PLPP5, APH1B, CMPK2, SH2D1B, AGPAT5, ZBTB1, EEIG2, SACM1L, TMF1, RIOX1, NAIP, PRPF4, SLC25A36, ITGAV, ACVR1, DNAJC24, STAP1, ANAPC10, SLC30A5, ATIC, API5, RLIG1, MTIF2, PTPRA, GPER1, MAN2A1, CCNG2, CD2, HYCC2, PHF14, PRPF38B, TSNAX, NAA40, H2AZ2, KLHL36, C2CD5, BCL11A, TBC1D31, H2AC25, TSC22D2, CRY1, MYSM1, NOP58, CCND2, KIF2A, ZNF507, ASGR2, RALGAPA2, APPL1, MTREX, SATB1, SIMC1, RTL6, UFM1, LRRN3, GUK1, SLC16A7, QRSL1, NR1D2, UBE2F, MS4A7, MORC3, KMT2A, SH3RF3, ARL4C, HS3ST3B1, NPM1, SRSF11, DEFA4, PREPL, QDPR, EID1, TESPA1, TKTL1, PTPN11, DHX36, SEC63, MEF2C, PTCD3, CHIC1, FBXL16, PRNP, FUT8, IL32, RECK, TCERG1, AEBP2, RPS4X, MEGF9, ARL1, BIN1, NLRC3, PRPS1, TCFL5, METTL8, HACD2, TSPYL1, TRAT1, TMEM161B, CBX5, SERTAD2, DDHD1, CD177, HMG20A, LYSMD2, UXS1, CCR6, PEBP1, TLR4, ADORA3, SLC4A7, MTRR, PRP4K, CD28, SKIC3, KCNJ15, SIKE1, PABPC4, VWCE, LIN7C, SLC39A6, TBC1D9, TMEM181, TRPM7, MPHOSPH10, IL2RB, LUC7L3, RFTN1, MON2, WDR11, ELP3, LRATD2, IL18R1, OFD1, LY9, C15orf40, IL10RA, TXLNG, SRSF7, WSB1, CMPK1, ZNF75A, PRMT2, CD200, ZNF227, TRIB2, VPREB3, NMD3, RGL4, APPBP2, FSAF1, ESYT2, ETS1, LTB4R, F5, DNAAF5, QKI, GPRASP1, MTDH, FTO, DDHD2, PAXBP1, PRKD3, PARP12, PAX5, NCF4, SGK1, CUTA, SFXN1, HDHD2, ACBD3, CR1L, METAP1, COG6, KTN1, PRAG1, MIMS2, TGFBR3, LCORL, SLC38A1, FGD4, BRD1, UTP18, ZNF805, SKP2, TRIM14, CXCL8, GNE, HIC2, SUCO, OAS3, POFUT4, FHIT, ORC3, ARID1B, ID3, SULT1B1, AKAP11, TMEM268, ZSCAN18, ANXA3, CSPP1, S100A12, NUP210, SREK1, KIF13A, SDAD1, NUP133, SPIB, LRG1, PID1, HLA-DQA1, NAPEPLD, EZR, MOB3B, RXRA, LCN2, PCDH1, SAMHD1, IBTK, SLC30A7, TRAPPC11, CNIH4, HELZ, LTB, MMP9, ZNF550, ROGDI, BANK1, DYNLT3, P2RY10, CD2AP, ZFP90, TRMT11, DPH3, EBF1, ZNF655, ZNF827, FYTTD1, C11orf58, FUBP3, DAPK2, AKAP19, GFM1, CD81, MAFF, PDLIM7, HAGH, IFNGR1, TMEM109, KDM5D, LYPLAL1, CLASP2, TUBB2A, HMBS, SUGT1, SEC24A, FCER1A, QSER1, UPF3B, ERAP1, RANBP6, EXOSC8, SPIN4, STMN3, RORA, ZNF639, LRPPRC, MINPP1, NAA15, CTDSPL, TNFRSF9, RUNX3, LIPT1, CD160, UBR3, RPP38, PTGER2, ATP2B1, CD5, SMARCAD1, SPTSSA, AZU1, AUTS2, DNMT1, ARIH2, GOLGA8N, CEP192, TRIM37, PPP1R2, ALPK1, OGFOD1, ACSL5, ZNF146, RAB13, PCMTD2, PPIL3, RPAP3, CUL4A, PM20D2, ITM2A, LARS1, ADTRP, PEA15, SIN3A, S100A8, CBFB, HP, FCRL3, JUP, CFAP68, PCED1B, LEF1, N4BP2L1, SF3A3, MTF2, TNFAIP8, ALOX15B, XPO1, ZBTB20, PLEK2, ZEB1, MALT1, CCDC91, C12orf75, CLIP4, NIF3L1, CFAP97, DDX18, MCFD2, IL13RA1, CD4, CCSER2, EBAG9, ACTL6A, ACBD5, MBNL1, DOCK10, ABCE1, METTL21A, FAM117B, TXN, HSDL2, ATMIN, ARG1, BAG3, ZNF721, CDA, INTS13, AK3, CNOT6L, PIK3C2A, ESYT1, EFR3A, ACOX1, HSF2, PLCXD2, MAP3K3, LAT, SRP9, ICE1, RBBP7, MDH2, CD22, FPR1, BEX5, BAG1, RBM8A, RTN1, HBD, GPR137B, TLR8, MDFIC, ZFR, FAM220A, PRSS33, CD79B, DPCD, GSPT2, PCYOX1, ATOSA, SLC25A37, MEX3C, CAND1, RRM1, IL18RAP, HNRNPH3, ABLIM1, TMEM87B, SORL1, RNF138, LMBRD2, TOP6BL, ABI2, MAGEH1, SRSF5, PTGDR, STYX, ZFP36L2, ZMAT1, MBNL2, LIN7A, ZNF140, FOXK1, TERF1, MYO7B, DSC2, RAI1, MAPK14, ACSL4, SYTL2, PTGR3, SREK1IP1, PRF1, GLCCI1, HELQ, CCDC14, PNN, CYB561A3, MSANTD2, TGM2, CMTR2, NOLC1, THEM4, TMEM14A, UFSP2, SFMBT2, NUMB, TIA1, MTERF4, RCN2, MGAM, MTO1, HBQ1, EID2, CD7, LCK, DLAT, TMEM204, SIRPB2, SYNE1, DIS3, FAM13A, MBTPS1, OSGEPL1, TM9SF3, TRNT1, SORT1, PGGT1B, KHDRBS1, SH3YL1, IGH, LPIN1, UBP1, KLF12, ELANE, DOCK9, GLOD4, CHM, POLR2B, VPS50, METTL9, PINK1, MAP3K4, TASOR2, ELK4, EIF5B, CXXC5, NFATC2, GALNT14, SLC6A8, FBXL3, TNFSF14, ATAD2B, GIMAP6, AKAP9, ENPP7, MTA1, RBP7, UQCR11, PIGK, MRI1, LTF, TSPAN3, BEX4, CAMK2D, RDH11, TFRC, TNFRSF25, PPP2CB, CDK12, BCL2, PFAS, HLA-DPA1, S1PR5, PIP4K2A, MRPS31, CAMK4, ZNF789, OLFM4, IRF2BP2, F2RL1, PURA, PYROXD1, BIRC3, SPTAN1, SLC22A15, LANCL1, TBC1D4, FTSJ1, RRN3, SGPP1, ADARB1, NIPAL3, NOB1, ANKRD9, CRTC3, SLC25A24, MORF4L2, ZCCHC2, UBR5, UBE2N, HEG1, MRFAP1L1, SMIM19, ZNF12, RIN2, MPHOSPH9, HMGB2, THOC2, DAAM2, USP36, GPD1L, FBXO3, TC2N, CCNG1, TNFRSF10A, ASF1A, ERCC6L2, THAP1, CD3G, TMEM267, NRROS, BDP1, PASK, NRIP1, CYLD, ADH5, MPO, KLRF1, IL1R2, PDP1, AFF4, DUSP7, EPC1, ADCY9, SWAP70, CCDC22, SHPRH, RNASE3, ZMYND11, LPAR5, ST6GALNAC4, FECH, ARFGEF2, NUCKS1, RAB28, ITGA6, ARF6, VEZT, HBZ, KPNA5, HOXB2, IER5, DDX3Y, RHOH, CLEC4E, KRR1, RNASEH1, FASTKD1, CNOT7, EWSR1, TMEM86B, UBASH3A, TCF3, PLIN2, CAPRIN2, CHST2, LBH, HSPA13, SLC25A32, CRISP3, ERLIN1, WBP11, BCL11B, PRMT3, TAF3, TUBGCP3, SOX4, SOX15, AXIN2, RANGRF, PDHX, RAD17, SMYD2, CTDSP2, IRAK3, SAMSN1, SRSF10, PDE12, NDUFAF4, TSN, FAABTP, KANSL2, CTR9, LEMD3, ZNF420, CHD2, NAAA, CD27, SLC11A1, NUP160, ST6GAL1, ROPN1L, METTL23, HBM, ZNF45, CSF2RA, ZFP64, RUVBL2, ZBTB21, MESD, CLOCK, CD96, CAMP, KLRC3, REV1, POLRMT, MAN1A2, ERLEC1, IQGAP2, KICS2, CNST, INHBB, DNAJC10, GRPEL2, SPTLC2, ZBTB2, EEIG1, SHQ1, SEC23A, SLC9A6, LRRC8C, SINHCAF, SRSF8, NECAB2, CDC25B, SAXO6, HNRNPH1, SUB1, NAA25, FAM162A, FAM169A, PHF10, TRAF5, SIDT1, DERL1, NAE1, RPS24, SRP72, YIPF5, CRYZ, CDK17, IER3IP1, CCNJL, HACL1, UBE2Q2, UBL3, RNASE2, STK39, HECW2, BICDL1, EIF1AY, GZMM, LY96, CNOT9, SLC25A46, LRCH3, HNRNPD, ZNF644, GLS, TXK, IPO7, CEACAM8, SRRD, SMARCE1, CREBZF, DIPK1A, PANK3, SAMD3, RAB30, TAF2, NUDT16, RRAS2, ZNF573, RFX5, MSMO1, ATP1A1, SLC26A8, MAP4, THUMPD1, PPP1R16B, ARL14EP, JAZF1, FDX1, FKBP1A, PNISR, SYNCRIP, ZNF92, PAICS, KLRB1, ADGRG1, PIEZO1, APBA2, BEX2, GGA2, ZNF101, LFNG, CPOX, THEMIS, CCT6A, SUCLA2, MPRIP, G3BP2, SRPK1, MSANTD4, LCMT2, KIF1B, CA4, EEA1, SSRP1, MCM9, KLF4, EIF1AX, OSBPL3, EDRF1, SMARCA5, ARMCX3, ELK3, PIK3R1, FCAR, MDC1, ZNF91, UAP1, DCP2, NCOA5, MED14, ZXDB, E2F2, CPD, H2BC12L, PPM1K, MTURN, CR1, VMA21, CBS, NFATC2IP, MAML2, PWP1, HERC5, TSEN15, LRIG1, SMAD3, DHX9, PUM1, CAAP1, TTC19, DYRK2, POP5, HNRNPM, PNRC2, FASTKD3, USP47, BBX, PIGP, CEP350, TOM1L2, ZNF585B, TREM1, ASXL2, OLAH, CASP8AP2, SLAIN1, NCOR2, UBE3A, ANKRD44, AAK1, OCLN, TAF1, SNX4, TTC27, MAN1C1, ANGEL2, NCBP2, RALGAPA1, HPS5, CHN2, TMEM41B, ENOPH1, LRRC40, PATZ1, SIPA1L2, TAPT1, GYPB, FAM3C, GADD45A, AKAP1, RAP1B, SESN3, ASB3, SLPI, ITK, MTSS1, HIVEP3, SNRPA1, ILF3, WDFY3, STRBP, TFAM, ST3GAL6, ZCCHC7, ELP1, SSBP4, PROSER1, SNX30, TRAM1, GTPBP4, ANKRD36B, UBE2I, KLHL14, SLC35B3, ZNF121, NOSIP, ATAD1, SLC18B1, UTP23, COPS4, TMEM64, MRPL19, MTERF3, TAP2, CRBN, UGDH, ANKMY2, GPR18, PRKCH, POGLUT1, CREBL2, C5orf24, PHC3, RECQL, CD247, OTUD6B, CALHM2, USP14, WDR3, GORASP2, CYSTM1, GPN3, NOG, ORC5, TSLIG3B, RAN, SHLD1, TTC39C, ZFX, CUL3, HSPD1, YWHAQ, RPS4Y1, SORD, MCTP2, AFF3, URI1, GRSF1, UBR1, NUDT19, VPS13C, CDKN2AIP, FAM78A, SELENBP1, TAF1B, LTBP2, OLIG1, BBS10, TVP23B, FGF13, TMEM245, FKBP8, NPHP3, TOX, TNRC6C, VPS36, ORM1, PABIR1, MGAT4A, ICE2, DENND11, SEL1L3, PTPRCAP, CACNA2D3, U2SURP, PRSS23, FGFBP2, RCAN3, DDX21, GRB10, CEP78, NCK1, CUL5, SEC31A, PTGDR2, SLAIN2, ZBTB4, TRIM44, GSAP, CCDC50, ZCCHC10, ARMC1, HDHD5, POLR1F, EIF2S3, STAT2, DBR1, AHSP, BHLHE40, ANKIB1, ARHGEF3, EP400, GPR84, CEACAM4, DHX15, NUP107, RSAD1, TCF7, RDX, REPS2, SLC8A1, TRIM4, PSIP1, HNRNPA3, DUSP5, MED17, HNRNPDL, SEC24B, RASGRP1, IRAG1, IL27RA, AGMAT, PPHLN1, RILP, ZNF302, TCF4, PRRC1, HSH2D, PPP4R3B, CX3CR1, PITPNC1, ELAVL1, ESF1, NSMCE3, TMPO, EIF3J, DMXL1, SPIN1, DUSP6, ESPN, SVIP, POLR1B, FAM174A, KIF3A, SHLD2, SLC66A3, PRKCA, DDX10, PTER, ECHDC3, NOC3L, ACADM, IL1R1, PADI4, PRKX, EIF2AK3, USP25, TMEM209, NFATC1, USP32, EPSTI1, BMPR2, LRIF1, NUP88, PTGER4, CYFIP2, PNPT1, PAG1, RAB18, HEATR5B, DNAJB14, RNF168, MAL, TCN1, MKNK1, POT1, ARPC5L, EED, ZBTB26, CEACAM6, ARMCX5, NUDT21, DYSF, GCH1, ENTPD1, ZNF600, MED23, YTHDC2, SLAMF1, TSPAN13, UBA5, AIMP1, ZC3H12D, DBF4, THAP12, TUT4, CDC42SE2, FIS1, BUD23, FMNL1, CTSG, PDS5A, TMEM106B, SOCS2, PDE8A, NPAT, ZNF395, TPD52, IFIT5, ADNP, RPS6KB1, CCR7, NUP62, ZNF608, CCDC117, UBXN2B, NPRL3, H1-10, PIKFYVE, CDK6, UHMK1, ANKRD10, RALB, HACD3, GOLGA8A, MAN2A2, NUDT7, SPTBN1, HNRNPR, ZRANB2, SEC62, CD79A, IARS2, TAL1, YME1L1, SMIM15, SPPL2A, NOL9, VNN1, SMIM13, TES, PPP2R5B, BET1, INPP4A, TSHZ1, NFATC3, CD36, FBXO21, PDK4, TRABD2A, HSPA9, TOLLIP, RAP2A, KCTD6, WWP1, TMX1, DDX1, NOL8, CYP4V2, LYRM7, G3BP1, BCL6, TAF5, PRXL2C, CDKN1C, CD69, ZNF529, ZBTB44, DENR, MAF, AASDHPPT, MLLT10, SART3, PDZK1IP1, ATP8B2, FOXO4, NOL11, RIOK2, FANCL, MYCL, NUP93, CENPC, DROSHA, CCDC88C, ASAP1, CBX6, HAUS6, RBBP4, NUP54, SCAF4, KDM6A, DSTN, CSF1R, AFG3L2, FYRD1, BLNK, MS4A3, KDM4C, DNAJB9, TMEM263, SPOCK2, NFX1, PYHIN1, DIMT1, SRSF6, HLTF, ZNF518A, MFSD8, STMP1, HIBCH, PCGF5, PMAIP1, KIFBP, DNAJA4, RBM43, ACKR1, FBXO28, ALOX5AP, THOC1, DFFB, SLC5A3, JDP2, TFB2M, SVBP, MMP8, RFX7, TRMT13, SMAD7, NMRK1, DENND4A, IMPA2, DARS1, ABHD14B, HMGN3, C5orf22, GPALPP1, CD47, IL7R, PHF6, RNF6, ERG28, CLINT1, CEP68, PBDC1, SUCLG2, ABCB10, TCF12, PTCH1, CLC, MYC, PCNX1, HTATSF1, KMT2E, ZMYM4, SLFN5, TBX21, TUBB3, STK26, RSL1D1, LATS1, GORAB, OSBPL1A, TPGS2, RFC5, SLC39A10, KRIT1, WDR36, ATF1, RBM7, ATR, PRKACB, MED1, TGDS, KDM2B, EIF4E, AKAP7, NAA35, CEP57, NEDD4L, KLHL6, N4BP2L2, CTSO, CSTF2T, ASNS, MRPS25, TARS3, CCT4, CHORDC1, MTR, CD180, LRIG2, ADGRG3, CPEB4, NSMCE4A, SMC4, FLVCR1, UFL1, NINJ2, RETREG1, PRPSAP2, DDX24, NT5DC1, MGAT2, MRPS18B, DCAF16, ANKRA2, DHRSX, SETDB2, BUB3, PABIR2, SNX9, UPF3A, ERBIN, PVRIG, TMC8, CLEC4D, DCK, SOCS7, SUPT7L, IRF5, PI3, SPTB, ALG13, PTGDS, MTMR12, IREB2, ERCC3, TRPM6, LRCH1, HYCC1, SDE2, OXCT1, TCL1A, DIPK2A, TLN1, IKZF3, TOMM70, SEH1L, ACKR3, TAGAP, CAST, AKT3, TGIF1

Column: IID3-11-e836-s008.xlsx-OvsV_p0_05_FC1_5-Gene_Identifier
Caption: number of the DEGs obtained during the class comparison analyses are shown in Table **5**  Support5 File  Click here for additional data file
Genes (855): LRRC8C, RPS4Y1, TAGAP, UBE2Q2, FYN, TASOR2, RNFT1, SLC5A3, MTSS1, KIF2A, KLHL36, AASDH, KAT6B, SMC1A, FAM3C, TSPAN13, CNIH4, UBE2N, KIF13A, LBH, HMG20A, ARPC5L, KCTD15, GLS, CHD2, GORAB, DBF4, JMJD1C, ATP2B1, TMEM181, SEMA4A, ARMCX5, KDM6A, TSHZ1, DOCK9, TMEM87B, NIPAL3, PDE12, MGA, RRN3, ERLEC1, MPP7, PACC1, PCNP, SMARCAD1, BCL2, EIF2S3, SETD6, GOLGA8N, URI1, GPALPP1, TTC27, KDM4C, PABIR2, AASDHPPT, SART3, IPO7, KLHL24, NPM1, UTP3, ALG13, IRAK3, SRSF10, YTHDC2, TMEM91, ZCCHC7, S100A12, TMEM14A, OTUD1, TCF7, FYTTD1, MYC, CPOX, ACADM, PTGER4, ZMYND11, LRIG2, TRABD2A, HNRNPDL, ZNF439, FAM220A, ANKRD36B, DPEP3, OXNAD1, CAMK2D, CCSER2, POLR2B, KPNA5, WDR36, PRKCQ, DYNC1I2, LINS1, LRRN3, LY96, TRMT13, IRF2BP2, CYLD, KRR1, PTGER2, NSMCE3, ZC3H12D, MCEMP1, TCF12, SRSF11, HACD3, GYPB, ATM, AIMP1, AGL, RSPRY1, RRS1, MREG, CD44, KPNA3, GALNT14, NBEAL2, TMEM204, HNRNPA2B1, PLEKHB1, ADO, RLIG1, ZNF550, BRD1, AKAP9, PI3, TM9SF3, BEX4, THAP12, VWA8, FASTKD3, CCDC117, EIF3E, ARID5B, RBBP4, CAMKK2, PDE7A, PSMD12, THUMPD1, SMDT1, HEG1, NFATC2, PRKRA, CD28, AP4S1, ENOPH1, ZFP36L2, SLC38A1, MAP3K7, SOCS2, YWHAQ, ATR, ANKRD9, ESYT1, PNRC2, SRSF3, MAST4, LMBRD2, CDK17, NUP54, KLHL20, GRSF1, AKT3, CHM, TRIB2, SPIN1, SRSF8, SUN1, VEZT, ILF3, UBR3, MEX3C, SHPRH, BDP1, RASEF, EIF3F, DNAJC10, NPHP3, SIMC1, HSPA13, SLFN5, HACD2, ATXN1L, PPP4R3B, LATS1, TMEM109, GIMAP1, UXS1, SLC8A1, FBXL14, MCFD2, PLEKHA3, LCMT2, PTPN11, CYP4F2, C11orf58, RASGRP1, ZBTB1, NCK1, ADD3, DNAJC24, BACH2, ARHGEF3, SMYD2, LY9, DHX15, DUSP7, PROSER1, KHDC4, ICE1, TXK, CPSF6, UBR1, LEMD3, SENP6, NFX1, MIS12, ASF1A, SGTB, SLC26A8, MSI2, GAS2L1, SEC62, PASK, DYRK2, QKI, ORC2, IL2RB, ABCA1, IARS1, HOMER3, DOCK10, TRMT61B, RANBP6, AKAP19, NTPCR, THEM4, PHF10, ID3, UBTD2, RAI1, ICE2, SNX4, MLLT3, WDR75, CXXC5, DHRSX, SCML4, ITSN2, BBS2, LILRA2, EIF1AX, U2SURP, RUVBL2, PPP2R5E, CFAP97, ATL2, IFIT2, FCMR, TSPYL4, CCR6, TBC1D31, PNPT1, NELL2, PAQR8, FBXL3, PNN, RBM8A, PPP3CC, GRPEL2, PPP1R2, RPL36, TCF4, AGPAT5, REPS2, CLOCK, CDKN1B, RORA, ANKRD28, ZNF507, LRATD2, PCMTD2, ANKH, NLRC3, MS4A1, PABPC4, CMPK1, SRSF7, SIKE1, ZNF302, EIF2AK3, EVL, GTF2H3, C1orf52, CREBL2, PLCXD2, MMP9, RINT1, UBA2, GLOD4, NOSIP, TGIF1, PURA, TSN, OSGEPL1, IER3IP1, NCOR2, NUP160, CACNA2D3, GADD45A, PAPOLG, INPP4B, ORC3, PDLIM7, MAGEH1, CLINT1, FUBP3, FLACC1, SRP9, SARAF, KIF3A, LRIF1, MTDH, FLVCR1, HNRNPH1, KLHL28, GFM1, ARL1, EIF4E, TARS3, TXLNG, TGDS, AKAP11, DTWD1, UTY, ZNF706, AP5M1, TSLIG3B, ITGB1BP1, PNMA1, TRERF1, HNRNPH3, ACTA2, ERAP1, PWP1, MPHOSPH10, S100A8, CEP68, MEAF6, COL18A1, BANK1, CYCS, PDS5A, TSNAX, DDX18, KDM2B, CCNG2, RPL10A, CXCL5, UBASH3A, DDX3X, PCMTD1, MTA1, PGM2L1, AXIN2, MAL, MAPK1IP1L, ZNF655, TRIM68, YY1, LYRM7, TADA1, CMC4, CAMP, GSPT2, CCND2, ZDHHC2, DENND11, REEP3, C15orf40, ARFGEF2, ERBIN, FNBP4, RAD17, RAPGEF6, NAA15, TPP2, RSL1D1, SEC23A, CBLL1, ANKRD36, RBM26, ASNS, BAG3, IER5, CCT6A, MTPAP, IBTK, LTB4R, PPTC7, TSC22D2, SFXN1, GIMAP6, OXCT1, UBE2I, STYX, KLF12, ITM2A, QSER1, APPBP2, RIOK1, RBBP7, SGPP1, KMT2A, SAE1, MGAT2, CD247, MAPK9, EIF1AY, CDA, RBM7, ZNF14, MAN1C1, OSTC, ROPN1L, ZCCHC8, KLHL7, PGGT1B, PLEKHA1, ZFP90, TPD52, ATOSA, MDFIC, PRP4K, TMEM64, JMY, GNPNAT1, PSIP1, RYK, ESYT2, G3BP1, EBAG9, SNX1, ZRANB2, XPOT, MED29, SEH1L, UFL1, CDC14A, TM2D1, NSA2, RFK, LDHB, NUP35, TMEM41B, CBX5, PMS1, ZCCHC2, MRPL39, ALG2, SPOCK2, FAABTP, SYTL2, DENND4C, TFB2M, LYSMD2, AIDA, GORASP2, DENND2D, TERF1, TMEM263, FBXO21, RGL4, KRT10, H2BC9, NR1D2, PELI1, KCTD18, COPS8, DCK, NEK7, PPP2CB, CAMK4, TNFRSF25, RNF6, ALDH6A1, FCAR, UBXN6, YIPF5, PRKD3, EIF3A, F2RL1, RCAN3, NAP1L1, ZNF146, ATAD2B, DDHD1, OFD1, KDELR2, ABCB10, ZNF644, DDX3Y, NPAT, HDHD5, DARS1, ZFR, LPIN1, DDX50, MRFAP1L1, PDE3B, HADH, ACBD5, NEDD1, XBP1, AUTS2, RPS4X, PPIL1, PTGES3, ACTL6A, HBQ1, PRPS1, PPM1K, DSTN, RFX7, MBNL1, RECK, PSMC2, AFG3L2, CASP8AP2, MTURN, ACKR3, DFFA, WSB1, GLCCI1, HOXB2, CD164, SMAD7, ARID1B, CD96, CNOT8, SRPRB, SYNCRIP, TMEM161B, PID1, CLIP4, NAA16, ATP8B2, PM20D2, MAML2, NIFK, CHORDC1, TNFAIP8, NOL11, IFT80, MAGT1, NIF3L1, TMEM243, SREK1, ANKRD44, RDH11, ZDHHC20, TNIK, SUCLG2, ST6GAL1, HNRNPA0, MESD, SMNDC1, HSPD1, RECQL, SLC39A10, PTER, DR1, IL27RA, SLPI, AQP3, SLC39A6, TTC39C, RIOX2, FBXL16, TMPO, RCN2, LEF1, FTSJ1, CD5, PATJ, USP14, PPP1R16B, BCL11A, SIDT1, STMN3, BIRC3, CEP43, N4BP2L2, GPR183, TRIM4, CNOT7, UBE2D2, CD47, TSPAN3, GOLGA8A, IREB2, ZNHIT6, SLC25A24, UBR5, CENPC, ZFAND5, DCP1A, DIS3, MYSM1, ZBTB44, LIPT1, CBS, SP4, TOP6BL, RPL22, EID1, MTRR, UBE2D1, PTGR3, NMT2, XPO1, ELK4, PGLYRP1, ERAP2, FUBP1, TMEM223, LIN7A, PEBP1, P2RX1, NOL9, MAN1A2, SLC30A7, P2RY10, DDHD2, AEBP2, RPL24, SNX9, EID2, RCBTB1, BUB3, MTREX, DDX21, ISOC1, SYPL1, ATXN1, TRA2B, HMGB1, MAP3K3, UBL3, MOAP1, LANCL1, GPR18, CRY1, RAB28, FLT3LG, PDXK, CSTF2T, ADGRG3, PHC3, STK26, UPF3A, ARMC1, RNF138, MTERF4, SLC25A32, NOLC1, ANKRD10, TCERG1, CREBZF, SAXO6, CPEB2, MRPL19, PRKCH, TNRC6A, MORF4L2, NT5DC1, MMAA, HTATSF1, PIK3C2A, NUCKS1, SMIM19, RAB13, ADNP, TMX1, TMF1, TCEAL8, GATA3, HEATR5A, THOC2, CCNG1, ZNF12, PHTF2, PHF14, DNAJB14, SMC3, PNISR, ARL6IP6, RPA2, GPRASP1, KMT2E, BMX, LDLRAP1, DIMT1, ZBTB38, MTR, SAMTOR, HLTF, TSPYL1, KDM5D, VPS13C, CAAP1, SRP72, FLI1, SDAD1, TRAT1, TENT2, PRRC1, SIRT1, SSBP1, DDX10, BCL11B, S1PR1, PPP2R5B, CDKN2AIP, RASA2, GLT8D1, ZZZ3, HYCC1, CBFB, DYSF, C12orf57, CHMP7, FUNDC1, UMAD1, CEP57, HNRNPA3, LIN7C, KCTD6, PRAM1, RASA3, GPATCH1, SLAIN2, VAV2, RAP1B, MED6, IL7R, ZXDB, RASA1, ANKRA2, FAM174A, CUL4A, SLC2A5, TMEM14B, PTP4A1, AGMAT, ATP11C, NDFIP1, CDC25B, ITK, ZNF101, TFAM, TMEM106B, AMIGO2, C2CD5, RPL14, BZW1, FAM13B, SLC66A2, UTP23, RBM17, ELP2, TNFRSF10A, GNPTAB, IMPA1, PCNX2, SMAD4, MLLT10, NUDT7, ETS1, UFM1, SMC4, RETREG1, ZNF639, CMTR2, TLN1, AGK, ATF1, ENOSF1, IPO5, RRAS2, NAIP, BLNK, KIFBP, CACYBP, MYO7B, RAD21, ATAD1, MALT1, LRPPRC, LEPROTL1, SKIC3, BZW2, KICS2, SERINC5, AZIN1, TUT4, LPGAT1, TAF2, SLC4A7, FNTA, ZNF529, EEIG1, SDE2, SLC30A5, TMEM245, TRAM1, WWP1, BET1, TECPR2, RHOH, ITGA6, IRF8, GRINA, HNRNPR, HS3ST3B1, EXOSC8, XIAP, UTP25, PRNP, SUCO, RXRA, NUFIP1, KIF1B, FBXO3, DFFB, SHQ1, SVIP, ADH5, TRAF5, NCBP2, ACVR1, SLC38A5, DBR1, TANC2, KRIT1, MTERF3, RALGAPA1, CDC23, TNFRSF9, MRI1, ZC3H7A, ATF2, ATP6V0E2, SATB1, HMGN3, ZBTB21

Column: IID3-11-e836-s008.xlsx-BvsC_p0_05_FC2-Gene_Identifier
Caption: number of the DEGs obtained during the class comparison analyses are shown in Table **5**  Support5 File  Click here for additional data file
Genes (18): DEFA4, PAX5, LRRN3, FKBP5, TMEM158, GYPA, CA1, POU2AF1, CLC, IFI27, MS4A1, BANK1, ARG1, CLEC12A, FCER1A, GYPB, ANKRD9, XK

Column: IID3-11-e836-s008.xlsx-MvsC_p0_05_FC2-Gene_Identifier
Caption: number of the DEGs obtained during the class comparison analyses are shown in Table **5**  Support5 File  Click here for additional data file
Genes (9): KDM5D, EIF1AY, UTY, RPS4Y1, TMEM158, IFI27, DDX3Y, CLEC12A, LRRN3

Column: IID3-11-e836-s008.xlsx-OvsC_p0_05_FC2-Gene_Identifier
Caption: number of the DEGs obtained during the class comparison analyses are shown in Table **5**  Support5 File  Click here for additional data file
Genes (7): FECH, IFI27, CLEC12A, CLC, HEMGN, FKBP5, CDKN1C

Column: IID3-11-e836-s008.xlsx-VvsC_p0_05_FC2-Gene_Identifier
Caption: number of the DEGs obtained during the class comparison analyses are shown in Table **5**  Support5 File  Click here for additional data file
Genes (438): TMEM204, ATF1, MTRR, CCR7, THUMPD1, ANKH, ZBTB1, CAMK4, IGH, AASDHPPT, TKTL1, PPM1K, BDP1, ANKRD22, ESYT1, PAX5, BCL11A, SESN3, MSI2, SMIM15, TRABD2A, ID3, TNFRSF25, NOG, CAMP, SMC1A, ELANE, MAN1C1, UTP25, AEBP2, BANK1, LEF1, IFI27, CEP68, FBXL16, KAT6B, BMX, GOLGA8N, ELP1, SYTL2, FKBP5, ORM1, TM9SF3, ATR, PLPP5, LDHB, CAMK2D, CD160, ARL4C, DR1, CLEC4E, ZBTB21, ZNF121, FLT3LG, CLIP4, KLRB1, CEP78, PRSS33, VMA21, SPIN1, IL18R1, FCRL3, UBASH3A, SEC62, TIAM1, UAP1, TRMT13, ECHDC3, TOX, DYRK2, PRKACB, TNFAIP6, TCERG1, BPGM, FCMR, CLEC12A, PTCH1, AKAP11, VPREB3, HBQ1, UFL1, GLOD4, CTSG, HP, SLC18B1, RNF125, TAL1, MS4A1, PEBP1, LRATD2, TMEM64, RASGRP1, ZNF101, RUNDC3A, PURA, BUB3, GYPB, TASOR2, ISOC1, SLC16A7, SLPI, NR1D2, IL27RA, EIF1AY, RHOH, CD47, HNRNPA0, ACADM, SLC6A8, RLIG1, NUP88, CDKN1C, MTR, SMC4, UBE2Q2, MALT1, GRB10, NUDT19, ATMIN, SART3, PGLYRP1, APPL1, ETS1, NUDT21, RRAS2, SLC38A1, PID1, ADH5, RIOX2, ITK, TIA1, MAPK9, NEDD4L, HMG20A, GPR18, ZNF644, SP4, INHBB, EBAG9, ZBTB38, SLC39A10, PLEK2, GPR183, LCN2, SNRPA1, CEACAM6, ZZZ3, CRY1, CPSF6, MMP9, SLFN5, C15orf40, TBC1D4, RAB30, KDM2B, VWCE, KLRF1, PHF14, RNF138, MBNL2, CCR6, PRKD3, PPIL3, DBF4, ASNS, TRIM10, NAE1, ZNHIT6, P2RY10, DOCK10, IL1R2, G3BP1, DCAF16, IER3IP1, IRAG1, HOPX, TSHZ1, TPST1, GYPA, TGFBR3, PHTF2, LBH, TMEM158, FAM3C, PLEKHA1, ALDH6A1, SAP30, AGMAT, NELL2, XK, RNF6, TENT4B, SLC25A32, GATA3, SKIC3, LTF, SRSF10, ISCA1, MYC, NUCKS1, SATB1, FYN, BACH2, GOLGA8A, CACNA2D3, CD28, RAPGEF6, ZCCHC7, ESYT2, TMPO, ARMC1, OLAH, AZU1, CCDC14, LPIN1, ANXA3, TRAF5, CPOX, SHPRH, CASP8AP2, ZNF529, KLHL28, SRSF7, IL7R, RFX7, IRAK3, CRISP3, STYX, TLR5, DAAM2, CLC, PRNP, UFM1, ZNF395, GLS, CCND2, CD79B, CHORDC1, CLOCK, POLR1B, ZRANB2, AMIGO2, SUCLG2, FAM162A, AQP3, DEFA4, QSER1, AGPAT5, RAP2A, PRRC1, SH3YL1, FECH, CFAP97, SUN1, AKAP9, LYRM7, SEH1L, CA4, LANCL1, SDE2, SLC5A3, KLF12, TMEM263, ARG1, NUP160, STAP1, BRI3BP, TSC22D2, MMP8, SH2D1B, NCOR2, PROSER1, AKAP19, NPAT, SIGLEC5, CCDC50, GPALPP1, NMT2, HYCC1, RRP1B, ICE1, SELENBP1, CMPK1, TMEM123, DDHD2, YME1L1, AGL, HACD2, MTDH, JMY, COX11, ARID5B, MBNL1, NIPAL3, TSPAN13, ITGA2B, NAA35, PRKCA, TREML1, RPL31, EBF1, RCAN3, MAP3K4, SLC25A46, NFATC2, TRIM4, CREBL2, NAA15, VPS13C, PDP1, GFM1, CRYZ, ANKRD9, CEACAM8, OPN3, TXK, ZAP70, DCK, ZBTB44, ZC3H12D, ELK4, BHLHE40, PYROXD1, FUBP3, SWAP70, BCL2, UBA2, CYP1B1, PTER, ASF1A, ZNF573, S1PR1, MDFIC, CCNC, TCF4, SEL1L3, RABEP2, SDAD1, SFXN1, SLC26A8, ATF2, SOX4, BIRC3, MS4A7, INPP4B, ABLIM1, GADD45A, TRAT1, TRAM1, ST6GALNAC4, ARFGEF2, MAF, TMEM106B, SNCA, TFAM, ATP8B2, ITM2A, TERF1, BLNK, TPD52, RALGAPA1, EIF1AX, CD247, PANK3, RAB28, LRRC40, EIF2AK3, TRIM58, CXXC5, POU2AF1, XCL1, TCL1A, HLA-DQA1, PRKCH, THEMIS, OLIG1, PIGK, PPP1R2, TTC39C, CA1, DNAJB9, ZNF664, THEM4, AHSP, TCF7, ETNK1, STK26, NEK4, ALG13, DOCK9, MEX3C, ADORA3, FCER1A, RSL1D1, TCF12, TXLNG, RABGAP1L, ATAD1, ST6GAL1, PRP4K, TBC1D9, PASK, STRBP, CD96, RNASE3, UBE2N, NT5DC1, SREK1, TSLIG3B, PPP1R16B, NAIP, ZNF639, EID2, NUP54, FASTKD3, RORA, USP14, ALPK1, S100A12, OLFM4, LRRN3, CMTR2, BCL11B, HBD, FBXO21, DENND4C, AKT3, TRIB2, LTB4R, TCN1, MYBL1, IL2RB, AFF3, CSTF2T, TNFRSF10A, ZMYND11, HACD3, CD177

Column: IID3-11-e836-s008.xlsx-MvsO_p0_05_FC2-Gene_Identifier
Caption: number of the DEGs obtained during the class comparison analyses are shown in Table **5**  Support5 File  Click here for additional data file
Genes (5): KLRC3, TUBB2A, UTS2, MYOM2, DEFA4

Column: IID3-11-e836-s008.xlsx-MvsV_p0_05_FC2-Gene_Identifier
Caption: number of the DEGs obtained during the class comparison analyses are shown in Table **5**  Support5 File  Click here for additional data file
Genes (254): RCAN3, HERC5, SDE2, NUP160, OAS3, AQP3, FKBP5, RNASE2, SLC25A32, PRNP, TXLNG, IL1R2, AKAP19, CRYZ, CEACAM8, ASF1A, SOX4, CAMK4, S100A12, SH2D1B, TASOR2, BIRC3, YTHDC2, TSPAN13, SAP30, DOCK10, NMT2, UTY, TMEM263, SLC26A8, STAP1, KDM6A, TKTL1, DYRK2, CA4, HACD2, CLIP4, MMP8, SLC25A46, PRKCH, IL1R1, GYPB, LTF, PGLYRP1, IFIT5, RAB30, EIF1AX, NCOR2, VPREB3, TCL1A, ANXA3, CLC, PPM1K, MBNL2, RAB13, ISCA1, ARID5B, THEMIS, CXXC5, MCEMP1, LEF1, TMEM204, QSER1, TOX, RNF6, KLF12, RAB28, TCF4, CREBL2, FCMR, HBQ1, TUBB2A, VNN1, RORA, BCL2, PADI4, IFIT1, SKIC3, HP, MAF, RALGAPA1, IL2RB, KDM5D, BACH2, PNMA1, RSL1D1, SELENBP1, MEX3C, MYC, SLC6A8, UBE2Q2, ZC3H12D, TMEM106B, UFL1, BMX, ITK, GYPA, GPR183, LTB4R, MS4A1, IRAG1, KLHL28, TRERF1, LRATD2, ECHDC3, SREK1, IER3IP1, SLFN5, TIAM1, CRISP3, TSHZ1, FYN, DOCK9, ELANE, ZNHIT6, MAN1C1, TTC39C, CEACAM6, CD177, PLEKHA1, CD28, SLPI, RPS4Y1, EIF2AK3, AHSP, SWAP70, TRIB2, GPR18, SLC5A3, FCER1A, EIF1AY, LPIN1, CASP8AP2, SUN1, AFF3, OLFM4, ATF1, PTGDR, LBH, PDK4, AASDHPPT, VWCE, PROSER1, ATAD1, TLR5, MS4A7, CMTR2, IL18R1, RNASE3, TCERG1, SLC8A1, CCR7, TMEM161B, ATP8B2, GATA3, TCN1, MTDH, FCRL3, ZNF644, DDX60, TRAF5, CRY1, ZZZ3, PRKCA, PCGF5, MDFIC, IRAK3, FBXL16, HSPA13, IL7R, RFX7, BANK1, NOG, HLA-DQA1, TRAT1, PTER, TCF12, CDKN1C, CD247, PI3, HBD, CMPK1, AGL, TPD52, GFM1, CTSG, RRAS2, CD79A, RASGRP1, AMIGO2, INPP4B, MMP9, HBZ, NEK4, FAM3C, ADORA3, TBC1D9, CMPK2, ALG13, LCN2, SMC1A, PRRC1, CHORDC1, EBF1, DCK, AKAP11, SATB1, YME1L1, MS4A3, LYRM7, DDX3Y, CLEC4E, NUDT21, RLIG1, CAMP, SYTL2, DDHD2, ORM1, UAP1, BCL11A, GRB10, LMBRD2, DEFA4, PLEK2, MYBL1, SLC18B1, NELL2, TBC1D4, TUBB3, PAX5, PRSS23, F2RL1, BCL11B, ITM2A, MBNL1, NUP54, EPSTI1, FBXO21, ARG1, PDP1, IL18RAP, DAAM2, AZU1, ZBTB38, GLS, BLNK, FECH, KLRF1, ANKRD36B, HLA-DQB1, TENT4B, ICE1, MTR, STRBP

Column: IID3-11-e836-s008.xlsx-OvsV_p0_05_FC2-Gene_Identifier
Caption: number of the DEGs obtained during the class comparison analyses are shown in Table **5**  Support5 File  Click here for additional data file
Genes (110): RNF138, FAM3C, C15orf40, BCL11B, DOCK9, FYN, BLNK, AGMAT, PI3, PASK, ANKRD36B, CEP68, MAN1C1, EIF1AX, MTRR, BACH2, CPOX, AQP3, LEF1, NMT2, MDFIC, RORA, TRIM4, LY96, AKAP11, MBNL1, TMEM106B, KDM6A, NELL2, CRY1, F2RL1, ITK, KDM5D, ITM2A, INPP4B, RCAN3, IRAK3, UTY, KLF12, UBE2Q2, PTER, RLIG1, NAIP, BCL2, HS3ST3B1, CAMK4, ANKRD9, FLT3LG, ETS1, TRMT13, LRRN3, AMIGO2, EIF2AK3, RPS4Y1, ZNF529, EBAG9, PRNP, SRSF7, FBXL16, SRSF10, TRAF5, SUN1, MS4A1, TXLNG, ISOC1, ATF1, MEX3C, BCL11A, CREBL2, ERAP2, CD28, GPR183, IER3IP1, SLC26A8, IL7R, AASDHPPT, ADH5, S100A12, MCEMP1, PLEKHA1, CCR6, DOCK10, EIF1AY, DBF4, SDE2, TPD52, ZC3H12D, LRATD2, SLC8A1, MMP9, PGLYRP1, ASF1A, SATB1, MYC, ATP8B2, GPR18, RASGRP1, CFAP97, PSIP1, NCOR2, FCMR, TRABD2A, DYRK2, DDX3Y, COL18A1, SLPI, DCK, CMPK1, BANK1, TSPAN13
